Paper: PMC7196786 (part 2 of 2)
Source: Rummagene, which extracts columns of genes from supplementary tables. Genes are given as human symbols even where the study used another organism, and not in the table's order.

Column: pnas.1912139117.sd05.xlsx-WikiPathways_2019_Mouse-genes
Genes (25): APOE, ARPC1B, ASPA, ATF3, BHLHE40, C4B, EGR1, EIF1, ENTPD2, F3, FOS, FTH1, G0S2, GPR37L1, HSPA1A, JUN, LDHB, MAL, S1PR3, SAT1, SOCS3, SOSTDC1, UBB, UBC, VIM

Column: pnas.1912139117.sd07.xlsx-Transcription_Factor_PPIs-term
Genes (62): AR, ATF2, BHLHE40, CBFB, CBX3, CCND1, CCNE1, CREM, CTNNB1, E2F1, E2F2, EED, EP300, ERG, ESR1, ESR2, ETS1, FOXP3, GFI1B, HDAC2, HDAC8, HNF1A, ILF2, ILF3, MAX, MYC, NFE2, NFKB1, NR3C1, NR4A1, POU5F1, PPARG, RAD21, RARA, RCOR1, RXRA, SETDB1, SIN3A, SIRT3, SMAD1, SMAD2, SMAD3, SMAD4, SMC3, SP1, SRF, STAT5A, STAT6, TAF1, TARDBP, TCF3, TCF7L2, TP53, TP63, TRIM28, UBTF, UPF1, VDR, ZBTB7A, ZEB1, ZNF263, ZNF274

Column: pnas.1912139117.sd07.xlsx-Enrichr_Submissions_TF-Gene_Coo-term
Genes (1688): ADAMTS17, ADAMTS19, ADAR, ADNP, ADNP2, AEBP2, AFF1, AFF3, AFF4, AHCTF1, AHDC1, AHR, AIRE, AKAP8, AKAP8L, AKNA, ALX1, ALX3, ALX4, ANAPC2, ANKZF1, APTX, AR, ARGFX, ARID2, ARID3A, ARID5B, ARNT, ARNT2, ARX, ASCL1, ASCL2, ASCL3, ASCL4, ASH1L, ATF1, ATF2, ATF3, ATF4, ATF5, ATF6, ATF7, ATMIN, ATOH1, ATOH7, ATOH8, ATXN7, BACH1, BACH2, BARHL1, BARHL2, BARX1, BARX2, BATF, BATF2, BATF3, BAZ2A, BAZ2B, BBX, BCL11A, BCL11B, BCL6, BCL6B, BCLAF1, BMAL1, BMAL2, BMP2, BNC1, BNC2, BOLA1, BOLA3, BPNT1, BRD9, BRPF1, BSX, CAMTA1, CAMTA2, CARHSP1, CASP8AP2, CASZ1, CBFB, CBLL1, CBLL2, CBX2, CCDC71, CD36, CDC5L, CDX1, CDX2, CDX4, CEBPA, CEBPB, CEBPE, CEBPG, CEBPZ, CENPB, CENPT, CHD1, CHD2, CHD6, CHD7, CHD9, CHRAC1, CIC, CIZ1, CLOCK, COPS2, COPS3, COPS4, CPSF4, CPSF4L, CPXCR1, CREB1, CREB3, CREB3L1, CREB3L2, CREB3L3, CREB3L4, CREB5, CREBL2, CREBZF, CREM, CRX, CSDC2, CSDE1, CTCF, CTCFL, CUL1, CUL2, CUL3, CUL4A, CUL4B, CUL5, CUX1, CUX2, CXXC1, DACH1, DACH2, DBP, DBX1, DBX2, DDIT3, DEAF1, DEK, DEPDC4, DEPDC5, DEPDC7, DHX34, DHX57, DLX1, DLX2, DLX3, DLX4, DLX5, DLX6, DMAP1, DMBX1, DMC1, DMRT1, DMRT2, DMRT3, DMRTA1, DMRTA2, DMRTB1, DMRTC2, DMTF1, DNAJC1, DNAJC2, DNAJC21, DOT1L, DPF1, DPF2, DPF3, DPRX, DR1, DRAP1, DRGX, DSP, DUS3L, DUSP12, DUXA, DVL1, DVL2, DVL3, DZIP1, DZIP1L, E2F1, E2F2, E2F3, E2F4, E2F5, E2F6, E2F7, E2F8, E4F1, EBF1, EBF3, EBF4, EDF1, EEA1, EGR1, EGR2, EGR3, EGR4, EHF, EIF3K, ELF2, ELF3, ELF4, ELF5, ELK3, ELK4, EMX1, EMX2, EN1, EN2, EOMES, EP400, EPAS1, ERF, ERG, ESR1, ESR2, ESRRA, ESRRB, ESRRG, ESX1, ETS1, ETS2, ETV1, ETV2, ETV3, ETV3L, ETV4, ETV5, ETV6, ETV7, EVX1, EVX2, EWSR1, EXOC2, EZH1, EZH2, FAM170A, FAM171B, FARSA, FARSB, FBN1, FBXO41, FERD3L, FEV, FEZF1, FEZF2, FGD1, FIZ1, FLI1, FMNL2, FOS, FOSB, FOSL1, FOSL2, FOXA1, FOXA2, FOXA3, FOXB1, FOXC1, FOXC2, FOXD2, FOXD3, FOXD4, FOXD4L1, FOXD4L5, FOXE1, FOXE3, FOXF1, FOXF2, FOXG1, FOXH1, FOXI1, FOXI2, FOXJ1, FOXJ2, FOXJ3, FOXK1, FOXK2, FOXL1, FOXL2, FOXM1, FOXN1, FOXN2, FOXN3, FOXN4, FOXO1, FOXO3, FOXO4, FOXO6, FOXP1, FOXP2, FOXP3, FOXP4, FOXQ1, FOXR1, FOXR2, FOXS1, GABPA, GABPB1, GATA1, GATA2, GATA3, GATA4, GATA5, GATA6, GATAD1, GATAD2A, GATAD2B, GBX2, GCM1, GCM2, GFI1, GFI1B, GLI1, GLI2, GLI3, GLIS1, GLIS2, GLIS3, GMEB1, GMEB2, GON4L, GPATCH8, GPR155, GRHL1, GRHL2, GRHL3, GRM6, GSC, GSC2, GSX2, GTF2E2, GTF2F1, GTF2F2, GTF2H2, GTF2IRD2, GTF2IRD2B, GTF3A, GZF1, H1-0, H1-1, H1-10, H1-2, H1-3, H1-4, H1-5, H1-6, H1-8, HAND1, HAND2, HBP1, HDX, HELT, HELZ, HES1, HES2, HES3, HES4, HES5, HES6, HES7, HESX1, HEY1, HEY2, HEYL, HHEX, HIC1, HIC2, HIF1A, HIF3A, HIVEP1, HIVEP2, HIVEP3, HLF, HLX, HMBOX1, HMG20A, HMG20B, HMGA1, HMGA2, HMGB1, HMGB2, HMGB3, HMGB4, HMX1, HMX2, HMX3, HNF1A, HNF1B, HNF4A, HNF4G, HOMEZ, HOPX, HOXA1, HOXA10, HOXA11, HOXA13, HOXA2, HOXA3, HOXA4, HOXA5, HOXA6, HOXA7, HOXA9, HOXB1, HOXB13, HOXB2, HOXB3, HOXB4, HOXB5, HOXB6, HOXB7, HOXB8, HOXB9, HOXC10, HOXC11, HOXC12, HOXC13, HOXC4, HOXC5, HOXC6, HOXC8, HOXC9, HOXD1, HOXD10, HOXD11, HOXD12, HOXD13, HOXD3, HOXD4, HOXD8, HOXD9, HP1BP3, HSF2, HSF4, HSF5, ID1, ID2, ID3, ID4, IFI16, IKZF1, IKZF2, IKZF3, IKZF4, IKZF5, INF2, INSM1, INSM2, IRF1, IRF2, IRF3, IRF4, IRF5, IRF6, IRF7, IRF8, IRF9, IRX1, IRX2, IRX3, IRX4, IRX5, IRX6, ISL1, ISL2, ISX, JAZF1, JDP2, JRKL, JUN, JUNB, JUND, KAT5, KCMF1, KIAA1549, KIN, KLF1, KLF10, KLF11, KLF12, KLF13, KLF14, KLF15, KLF16, KLF17, KLF2, KLF3, KLF4, KLF5, KLF6, KLF7, KLF8, KLF9, KNTC1, KRABD5, LARP1, LARP4, LARP6, LARP7, LBX1, LBX2, LCOR, LCORL, LEF1, LENG9, LEUTX, LGR4, LHX1, LHX2, LHX3, LHX4, LHX5, LHX6, LHX8, LHX9, LIN28B, LMX1A, LMX1B, LYL1, MACF1, MAEL, MAF, MAFA, MAFB, MAFF, MAFG, MAFK, MATR3, MAX, MAZ, MBD1, MBD2, MBD3, MBD4, MBNL1, MBNL2, MBNL3, MECP2, MEF2A, MEF2B, MEF2C, MEF2D, MEIS1, MEIS2, MEIS3, MEOX1, MEOX2, MESP1, MESP2, MET, MGA, MGMT, MIER1, MIER2, MIER3, MINK1, MITF, MIXL1, MKRN1, MKRN2, MKRN3, MKX, MLLT1, MLLT3, MLX, MLXIP, MLXIPL, MNT, MNX1, MRPL28, MRRF, MSC, MSGN1, MST1R, MSX1, MSX2, MTA1, MTA2, MTA3, MXD1, MXD3, MXD4, MXI1, MYB, MYBL1, MYBL2, MYC, MYCN, MYF5, MYF6, MYNN, MYOD1, MYOG, MYSM1, MYT1, MZF1, NANOG, NCOA1, NCOA2, NCOA3, NCOR1, NCOR2, NEUROD1, NEUROD2, NEUROD4, NEUROG1, NEUROG2, NEUROG3, NFAT5, NFATC1, NFATC2, NFATC3, NFATC4, NFE2, NFE2L1, NFE2L2, NFE2L3, NFIA, NFIB, NFIC, NFIL3, NFIX, NFKB1, NFKB2, NFRKB, NFX1, NFXL1, NFYA, NFYB, NFYC, NHLH1, NHLH2, NKRF, NOBOX, NOC3L, NOC4L, NOTO, NPAS1, NPAS2, NPAS3, NPAS4, NR0B1, NR0B2, NR1D1, NR1D2, NR1H2, NR1H3, NR1H4, NR1I2, NR1I3, NR2C1, NR2C2, NR2E1, NR2E3, NR2F1, NR2F2, NR2F6, NR3C1, NR3C2, NR4A1, NR4A2, NR4A3, NR5A1, NR5A2, NR6A1, NRF1, NRK, NRL, NUFIP1, NUP42, OLIG1, OLIG2, OLIG3, ONECUT1, ONECUT2, ONECUT3, OSR2, OTOP3, OTX1, OTX2, OVOL1, OVOL2, PARP12, PATZ1, PAWR, PAX1, PAX2, PAX3, PAX4, PAX5, PAX6, PAX7, PAX8, PAX9, PBRM1, PBX1, PBX2, PBX3, PBX4, PCGF6, PCSK6, PDS5B, PDX1, PGR, PHB2, PHF20, PHF21A, PHOX2A, PHOX2B, PITX1, PITX2, PITX3, PKHD1, PKHD1L1, PKNOX1, PKNOX2, PLAG1, PLAGL1, PLAGL2, PLEK, PLEK2, PLEKHA4, PLXNA1, PLXNA2, PLXNA3, PLXNA4, PLXNB1, PLXNB2, PLXNB3, PLXNC1, PLXND1, PMS1, POGK, POGZ, POLE3, POLE4, POLR2L, POU1F1, POU2F1, POU2F2, POU2F3, POU3F1, POU3F2, POU3F3, POU3F4, POU4F1, POU4F2, POU5F1, POU6F1, PPARA, PPARD, PPARG, PPP1R10, PPP1R13L, PPP2R3B, PRB3, PRB4, PRDM1, PRDM10, PRDM12, PRDM13, PRDM14, PRDM15, PRDM16, PRDM2, PRDM4, PRDM5, PRDM6, PRDM7, PRDM8, PRDM9, PREB, PRMT3, PROP1, PROX1, PROX2, PRR12, PRR3, PRRX1, PRRX2, PSMD11, PSMD12, PTF1A, RAD51, RAG1, RAPGEF3, RAPGEF4, RAPGEF5, RARA, RARB, RARG, RAX, RAX2, RBAK, RBM10, RBM20, RBM22, RBM26, RBM27, RBM5, RBM6, RBPJ, RBPJL, RC3H1, RC3H2, RCOR1, RCOR2, RCOR3, REL, RELA, RELB, RELL2, REPIN1, RERE, REST, RFX1, RFX2, RFX3, RFX4, RFX5, RFX6, RFX7, RFXANK, RGS11, RGS6, RGS7, RGS9, RHOXF1, RHOXF2, RHOXF2B, RIOK2, RLF, RNASE2, RNF113A, RNF113B, RNF114, RNF125, RNF138, RNF166, RORA, RORB, RORC, RPA4, RREB1, RUNX1, RUNX2, RUNX3, RXRA, RXRB, RXRG, SALL1, SALL2, SALL3, SALL4, SATB1, SATB2, SCAPER, SCML4, SCRT1, SCRT2, SEBOX, SEMA4A, SETBP1, SETDB1, SETDB2, SF3A2, SF3A3, SHOX, SHOX2, SHPRH, SIM1, SIM2, SIX1, SIX2, SIX3, SIX4, SIX5, SIX6, SKIL, SLC22A4, SLC2A4RG, SLC30A9, SLC39A10, SLC4A10, SMAD1, SMAD2, SMAD3, SMAD4, SMAD5, SMAD6, SMAD7, SMAD9, SMARCA1, SMARCA5, SMARCC1, SMARCC2, SMARCE1, SNAI1, SNAI2, SNAI3, SNAPC4, SOHLH1, SOHLH2, SORBS2, SOX1, SOX10, SOX11, SOX12, SOX13, SOX14, SOX15, SOX17, SOX18, SOX2, SOX21, SOX3, SOX30, SOX4, SOX5, SOX6, SOX7, SOX8, SOX9, SP1, SP100, SP110, SP140, SP2, SP3, SP4, SP5, SP6, SP7, SP8, SPDEF, SPI1, SPIB, SPIC, SRCAP, SREBF1, SREBF2, SRF, SRY, SSB, SSH1, SSH2, SSH3, SSRP1, ST18, STAT1, STAT2, STAT3, STAT4, STAT5A, STAT5B, STAT6, SUZ12, TAL1, TAL2, TAX1BP1, TBR1, TBX1, TBX10, TBX15, TBX18, TBX19, TBX2, TBX20, TBX21, TBX22, TBX3, TBX4, TBX5, TBX6, TBXT, TCEAL8, TCF12, TCF15, TCF19, TCF20, TCF21, TCF23, TCF24, TCF25, TCF3, TCF4, TCF7, TCF7L1, TCF7L2, TCFL5, TEAD1, TEAD2, TEAD3, TEAD4, TEF, TERF1, TERF2, TERF2IP, TFAM, TFAP2A, TFAP2B, TFAP2C, TFAP2D, TFAP2E, TFAP4, TFCP2, TFCP2L1, TFDP1, TFDP2, TFDP3, TFE3, TFEB, TFEC, TGIF1, TGIF2, TGIF2LX, TGIF2LY, THAP1, THAP10, THAP11, THAP2, THAP3, THAP4, THAP5, THAP6, THAP7, THAP8, THAP9, THRA, THRB, TIGD2, TIGD3, TIGD4, TIGD5, TIGD6, TIGD7, TIPARP, TLX1, TLX2, TOE1, TOX, TOX2, TOX3, TOX4, TP53, TP63, TP73, TPRX1, TRAFD1, TRERF1, TRIM23, TRIM3, TRIM32, TRIT1, TRMT1, TRPS1, TSC22D1, TSC22D2, TSC22D3, TSC22D4, TSHZ1, TSHZ2, TSHZ3, TUB, TUT1, TUT4, TUT7, TWIST1, U2AF1, U2AF1L4, UBE2K, UBP1, UBR4, UBTF, UNCX, UNK, UNKL, USF1, USF2, USP39, VAX1, VAX2, VDR, VENTX, VEZF1, VPS72, VSX1, VSX2, WDHD1, WIZ, WNT8B, WT1, XBP1, XPA, YBX1, YBX2, YEATS2, YEATS4, YOD1, YY1, YY2, ZBED1, ZBED2, ZBED3, ZBED4, ZBP1, ZBTB1, ZBTB10, ZBTB11, ZBTB12, ZBTB16, ZBTB17, ZBTB2, ZBTB20, ZBTB22, ZBTB24, ZBTB25, ZBTB26, ZBTB3, ZBTB32, ZBTB33, ZBTB34, ZBTB35, ZBTB37, ZBTB38, ZBTB39, ZBTB4, ZBTB40, ZBTB41, ZBTB43, ZBTB44, ZBTB45, ZBTB46, ZBTB47, ZBTB48, ZBTB5, ZBTB6, ZBTB7A, ZBTB7B, ZBTB7C, ZBTB9, ZC3H10, ZC3H11A, ZC3H13, ZC3H14, ZC3H15, ZC3H18, ZC3H3, ZC3H4, ZC3H6, ZC3H7A, ZC3H7B, ZC3H8, ZC3HAV1, ZDHHC11, ZDHHC19, ZEB1, ZEB2, ZFAT, ZFHX2, ZFHX3, ZFHX4, ZFP1, ZFP14, ZFP2, ZFP28, ZFP3, ZFP30, ZFP36, ZFP36L1, ZFP36L2, ZFP37, ZFP41, ZFP42, ZFP57, ZFP62, ZFP64, ZFP82, ZFP90, ZFP91, ZFP92, ZFPM1, ZFPM2, ZFR, ZFR2, ZFX, ZFY, ZFYVE26, ZGPAT, ZHX1, ZHX2, ZHX3, ZIC1, ZIC2, ZIC3, ZIC4, ZIC5, ZIK1, ZIM2, ZIM3, ZKSCAN1, ZKSCAN2, ZKSCAN3, ZKSCAN4, ZKSCAN5, ZMAT1, ZMAT2, ZMAT3, ZMAT4, ZMAT5, ZNF10, ZNF100, ZNF101, ZNF107, ZNF114, ZNF117, ZNF12, ZNF121, ZNF124, ZNF132, ZNF133, ZNF134, ZNF135, ZNF136, ZNF138, ZNF14, ZNF140, ZNF141, ZNF142, ZNF143, ZNF146, ZNF148, ZNF154, ZNF155, ZNF157, ZNF16, ZNF160, ZNF165, ZNF169, ZNF17, ZNF174, ZNF175, ZNF177, ZNF18, ZNF180, ZNF181, ZNF182, ZNF184, ZNF189, ZNF19, ZNF195, ZNF197, ZNF2, ZNF20, ZNF200, ZNF202, ZNF205, ZNF207, ZNF208, ZNF211, ZNF212, ZNF213, ZNF214, ZNF215, ZNF217, ZNF219, ZNF22, ZNF221, ZNF222, ZNF223, ZNF224, ZNF226, ZNF227, ZNF229, ZNF23, ZNF230, ZNF232, ZNF233, ZNF234, ZNF235, ZNF236, ZNF239, ZNF24, ZNF248, ZNF25, ZNF250, ZNF251, ZNF253, ZNF254, ZNF256, ZNF257, ZNF26, ZNF260, ZNF263, ZNF264, ZNF266, ZNF267, ZNF268, ZNF273, ZNF274, ZNF275, ZNF276, ZNF277, ZNF28, ZNF280A, ZNF280B, ZNF280C, ZNF280D, ZNF281, ZNF282, ZNF283, ZNF284, ZNF286A, ZNF287, ZNF292, ZNF296, ZNF3, ZNF30, ZNF300, ZNF302, ZNF304, ZNF311, ZNF316, ZNF317, ZNF318, ZNF319, ZNF32, ZNF320, ZNF324, ZNF326, ZNF329, ZNF331, ZNF333, ZNF334, ZNF335, ZNF337, ZNF33A, ZNF33B, ZNF34, ZNF341, ZNF343, ZNF345, ZNF346, ZNF347, ZNF35, ZNF350, ZNF354A, ZNF354B, ZNF354C, ZNF358, ZNF362, ZNF365, ZNF366, ZNF37A, ZNF382, ZNF383, ZNF384, ZNF385A, ZNF385B, ZNF385C, ZNF385D, ZNF391, ZNF394, ZNF395, ZNF396, ZNF398, ZNF404, ZNF407, ZNF408, ZNF41, ZNF410, ZNF414, ZNF415, ZNF416, ZNF418, ZNF419, ZNF420, ZNF423, ZNF425, ZNF426, ZNF428, ZNF429, ZNF43, ZNF430, ZNF431, ZNF432, ZNF433, ZNF436, ZNF438, ZNF439, ZNF44, ZNF440, ZNF441, ZNF442, ZNF443, ZNF444, ZNF445, ZNF446, ZNF449, ZNF45, ZNF451, ZNF454, ZNF460, ZNF461, ZNF462, ZNF467, ZNF468, ZNF470, ZNF471, ZNF473, ZNF474, ZNF48, ZNF480, ZNF483, ZNF484, ZNF485, ZNF486, ZNF487, ZNF488, ZNF490, ZNF491, ZNF493, ZNF496, ZNF497, ZNF500, ZNF501, ZNF502, ZNF503, ZNF506, ZNF507, ZNF510, ZNF511, ZNF512, ZNF512B, ZNF513, ZNF514, ZNF516, ZNF517, ZNF518A, ZNF518B, ZNF519, ZNF521, ZNF524, ZNF526, ZNF527, ZNF528, ZNF529, ZNF532, ZNF536, ZNF540, ZNF541, ZNF543, ZNF544, ZNF546, ZNF547, ZNF548, ZNF549, ZNF550, ZNF551, ZNF552, ZNF554, ZNF555, ZNF556, ZNF557, ZNF558, ZNF559, ZNF560, ZNF561, ZNF562, ZNF563, ZNF564, ZNF565, ZNF566, ZNF567, ZNF568, ZNF569, ZNF57, ZNF570, ZNF571, ZNF572, ZNF573, ZNF574, ZNF575, ZNF576, ZNF577, ZNF578, ZNF579, ZNF580, ZNF581, ZNF582, ZNF583, ZNF584, ZNF585A, ZNF585B, ZNF586, ZNF587, ZNF589, ZNF592, ZNF593, ZNF594, ZNF595, ZNF596, ZNF597, ZNF598, ZNF599, ZNF600, ZNF605, ZNF606, ZNF607, ZNF608, ZNF609, ZNF610, ZNF611, ZNF613, ZNF615, ZNF616, ZNF618, ZNF619, ZNF620, ZNF621, ZNF622, ZNF623, ZNF624, ZNF625, ZNF626, ZNF627, ZNF628, ZNF629, ZNF638, ZNF639, ZNF641, ZNF644, ZNF646, ZNF648, ZNF649, ZNF652, ZNF653, ZNF654, ZNF655, ZNF658, ZNF660, ZNF662, ZNF664, ZNF665, ZNF667, ZNF668, ZNF669, ZNF670, ZNF671, ZNF672, ZNF674, ZNF675, ZNF676, ZNF677, ZNF678, ZNF679, ZNF680, ZNF681, ZNF682, ZNF683, ZNF684, ZNF687, ZNF688, ZNF689, ZNF69, ZNF691, ZNF692, ZNF695, ZNF696, ZNF697, ZNF699, ZNF7, ZNF70, ZNF700, ZNF701, ZNF703, ZNF704, ZNF705A, ZNF705D, ZNF706, ZNF707, ZNF708, ZNF709, ZNF71, ZNF710, ZNF711, ZNF713, ZNF716, ZNF717, ZNF718, ZNF721, ZNF738, ZNF74, ZNF740, ZNF746, ZNF747, ZNF749, ZNF750, ZNF75A, ZNF75D, ZNF76, ZNF761, ZNF763, ZNF764, ZNF766, ZNF768, ZNF77, ZNF770, ZNF771, ZNF772, ZNF773, ZNF774, ZNF775, ZNF777, ZNF778, ZNF780A, ZNF780B, ZNF782, ZNF783, ZNF784, ZNF786, ZNF787, ZNF789, ZNF79, ZNF790, ZNF791, ZNF792, ZNF793, ZNF799, ZNF8, ZNF80, ZNF800, ZNF804A, ZNF804B, ZNF808, ZNF821, ZNF823, ZNF827, ZNF829, ZNF83, ZNF830, ZNF831, ZNF835, ZNF836, ZNF837, ZNF839, ZNF84, ZNF841, ZNF843, ZNF845, ZNF846, ZNF85, ZNF875, ZNF90, ZNF91, ZNF93, ZNF98, ZNF99, ZNFX1, ZRSR2, ZSCAN1, ZSCAN10, ZSCAN12, ZSCAN16, ZSCAN18, ZSCAN2, ZSCAN20, ZSCAN21, ZSCAN22, ZSCAN23, ZSCAN29, ZSCAN4, ZSCAN5A, ZSCAN5B, ZSCAN5C, ZUP1, ZXDA, ZXDB, ZXDC, ZZZ3

Column: pnas.1912139117.sd07.xlsx-Panther_2016-genes
Genes (5): GDF10, GNAS, GSN, IGF1, MMP3
